Paper: PMC8909363
Gene lists read by software from the paper's tables and supplementary files (Rummagene). Names were converted to human gene symbols, whatever the organism studied; row order is not kept.

Column: cancers-14-01133.nxml--GENE
Caption: guide clinical trial selection, we performed a systematic evaluation of genomic biomarker–drug trial matches. **Table 2**  Components of focused NGS panel and matched drug therapies. Biomarkers were classified based on ESCAT. The ESCAT score is attributed to specific gene variants as outlined in the original papers referenced. Only evidence for point mutations and small insertions and deletions are included. Other genetic alterations such as copy number variations are not included as they were not analysed in our panelAKT1NCT01226316, NCT02338622ARALKBRAFCTNNB1DDR2EGFRERBB2NCT03410927FGFR2NCT04083976NCT03822117GNA11GNAQIDH1IDH2KITKRASMAP2K1METNRASPDGFRaPIK3CANCT03006172PTENRETNCT03157128STK11TP53
Genes (23): FGFR2, KRAS, TP53, AR, ERBB2, DDR2, GNA11, IDH2, ALK, STK11, GNAQ, CTNNB1, PIK3CA, KIT, BRAF, NRAS, MET, AKT1, EGFR, IDH1, PTEN, RET, MAP2K1
